Paper: PMC7938896
Gene lists read by software from the paper's tables and supplementary files (Rummagene). Names were converted to human gene symbols, whatever the organism studied; row order is not kept.

Column: Table_2.docx-0-Variables_in_the_equation
Caption: VSIG4 + 0.215 * TAP2. Detailed information of the prognosis model is displayed in **Supplementary Table 2**  The process data of multi-Cox regression risk score model  Click here for additional data file
Genes (13): F13A1 FCGR2A FUCA1 HLA-E ID1 KCTD12 LCK MFSD1 MRC1 PSME2 SDCBP TAP2 VSIG4

Column: fgene-12-615655.nxml--ID
Caption: We then generated a multi-Cox regression risk score model based on M**2**  The Module and gene significance for M2 macrophage-related genes in the pink moduleGPR34MS4A4AMFSD1FUCA1CD163FOLR2LIPASLCO2B1PSAPSDCBPC3AR1F13A1KCTD12MSR1CPVLFCGR2AFPR3GM2AVSIG4MRC1
Genes (20): C3AR1 CD163 CPVL F13A1 FCGR2A FOLR2 FPR3 FUCA1 GM2A GPR34 KCTD12 LIPA MFSD1 MRC1 MS4A4A MSR1 PSAP SDCBP SLCO2B1 VSIG4
